Paper: PMC12522849
Gene lists read by software from the paper's tables and supplementary files (Rummagene). Names were converted to human gene symbols, whatever the organism studied; row order is not kept.

Column: 12877_2025_Article_6370.nxml-Table_3-Item; 12877_2025_Article_6370.nxml-Table_5-Items_and_Factors
Genes (13): RPS21, RPS18, RPS17, RPS23, RPS15, RPS19, RPS25, RPS13, RPS5, PSMD1, RPS24, RPS16, RPS20
